Paper: PMC12669646
Source: Rummagene, which extracts columns of genes from supplementary tables. Genes are given as human symbols even where the study used another organism, and not in the table's order.

Column: 41598_2025_27002_MOESM3_ESM.xlsx-Supplementary_Table_2-Supplementary_Table_2_List_of_ferroptosis_related_genes_FRGs
Genes (415): ABCC1, ABCC5, ABHD12, ACADSB, ACO1, ACOT1, ACSF2, ACSL1, ACSL3, ACSL4, ACVR1B, ADAM23, ADAMTS13, ADIPOQ, AEBP2, AGPAT3, AGPS, AHCY, AIFM2, AKR1C1, AKR1C2, AKR1C3, AKT1S1, ALDH3A2, ALOX12, ALOX12B, ALOX15, ALOX15B, ALOX5, ALOXE3, AMN, ANO6, AQP3, AQP5, AQP8, AR, ARF6, ASAH2, ATF2, ATF3, ATF4, ATG13, ATG16L1, ATG3, ATG4D, ATG5, ATG7, ATM, ATP5MC3, BACH1, BAP1, BCAT2, BECN1, BEX1, BID, BMAL1, BRD2, BRD3, BRD4, BRD7, BRDT, BRPF1, CA9, CAMKK2, CARS1, CAV1, CBS, CCDC6, CD44, CD82, CDC25A, CDCA3, CDH1, CDKN1A, CDKN2A, CDO1, CFL1, CGAS, CHAC1, CHMP1A, CHMP5, CHMP6, CHP1, CIRBP, CISD1, CISD2, CISD3, CLTRN, COPZ1, COX4I2, CP, CPEB1, CREB1, CREB3, CREB5, CS, CTSB, CYB5R1, CYBB, CYGB, CYP4F8, DAZAP1, DCAF7, DDR2, DECR1, DHODH, DLD, DNAJB6, DPEP1, DPP4, DUOX1, DUOX2, ECH1, EGFR, EGLN2, EGR1, ELAVL1, ELOVL5, EMC2, ENO3, ENPP2, EPAS1, ETV4, EZH2, FABP4, FADS1, FADS2, FANCD2, FAR1, FBXW7, FGF21, FH, FLT3, FNDC5, FOXO4, FTH1, FTL, FTMT, FURIN, FXN, FZD7, G6PD, GABARAPL1, GABARAPL2, GALNT14, GCH1, GCLC, GDF15, GJA1, GLRX5, GLS2, GOT1, GPAT4, GPX4, GRIA3, GSK3B, GSTM1, GSTZ1, HCAR1, HDDC3, HELLS, HIF1A, HILPDA, HMGB1, HMOX1, HRAS, HSF1, HSPA5, HSPB1, IDH1, IDH2, IDO1, IFNA1, IFNA10, IFNA13, IFNA14, IFNA16, IFNA17, IFNA2, IFNA21, IFNA4, IFNA5, IFNA6, IFNA7, IFNA8, IFNG, IL1B, IL6, INTS2, IREB2, ISCU, JUN, KDM3B, KDM4A, KDM5A, KDM5C, KDM6B, KEAP1, KIF20A, KLF2, KLHDC3, KMT2D, KRAS, LAMP2, LCE2C, LCN2, LGMN, LIFR, LIG3, LONP1, LPCAT3, LPIN1, LYRM1, MAP1LC3A, MAP3K11, MAP3K14, MAPK1, MAPK14, MAPK3, MAPK8, MAPK9, MAPKAP1, MARCHF5, MDM2, MDM4, MEF2C, METTL14, MFN2, MGST1, MIB1, MIB2, MICU1, MIOX, MLLT1, MLST8, MMD, MPC1, MS4A15, MT1G, MTCH1, MTDH, MTF1, MTOR, MUC1, MYB, MYCN, NCOA3, NCOA4, NDRG1, NEDD4, NEDD4L, NF2, NFE2L2, NFS1, NOS2, NOX1, NOX3, NOX4, NOX5, NQO1, NR1D1, NR1D2, NR4A1, NR5A2, NRAS, NT5DC2, NUPR1, OSBPL9, OTUB1, P4HB, PANX1, PANX2, PAQR3, PARK7, PARP1, PARP10, PARP11, PARP12, PARP14, PARP15, PARP16, PARP2, PARP3, PARP4, PARP6, PARP8, PARP9, PDK4, PDSS2, PEBP1, PEDS1, PEX10, PEX12, PEX2, PEX3, PEX6, PGD, PGRMC1, PHF21A, PHKG2, PIEZO1, PIK3CA, PIR, PLA2G6, PLIN2, PML, POM121L12, POR, PPARA, PPARD, PPARG, PPP1R13L, PRDX1, PRDX6, PRKAA1, PRKAA2, PRKCA, PROK2, PROM2, PRR5, PTEN, PTGS2, PTPN18, PTPN6, QSOX1, RARRES2, RB1, RBMS1, RELA, RICTOR, RPL8, RPTOR, RRM2, SAT1, SCD, SCP2, SELENOI, SENP1, SESN2, SIAH2, SIRT1, SIRT2, SIRT3, SIRT6, SLC11A2, SLC16A1, SLC1A5, SLC25A28, SLC38A1, SLC39A14, SLC39A7, SLC3A2, SLC40A1, SLC7A11, SMAD7, SMG9, SMPD1, SNCA, SNX4, SNX5, SOCS1, SOX2, SQSTM1, SRC, SREBF1, SREBF2, SRSF9, STAT3, STING1, STK11, SUV39H1, TAFAZZIN, TBK1, TERT, TF, TFAM, TFAP2A, TFR2, TFRC, TGFB1, TGFBR1, TIMM9, TIMP1, TLR4, TMBIM4, TMSB4X, TMSB4Y, TNFAIP3, TOR2A, TP53, TP63, TRIB2, TRIM21, TRIM26, TRIM46, TSC1, TTPA, TXN, TYRO3, ULK1, ULK2, USP11, USP35, USP7, VCP, VDAC2, VDR, WIPI1, WIPI2, WWTR1, YAP1, YTHDC2, YY1AP1, ZEB1, ZFP36

Column: 41598_2025_27002_MOESM4_ESM.xlsx-Supplementary_Table_1-Supplementary_Table_1_List_of_mitochondrial_related_genes_MRGs
Genes (1985): AADAT, AARS1, AARS2, AASS, ABAT, ABCA9, ABCB10, ABCB6, ABCB7, ABCB8, ABCD1, ABCD2, ABCD3, ABCE1, ABCF2, ABCG1, ABCG2, ABHD10, ABHD11, ABHD4, ABHD5, ABHD6, ABHD8, ABL1, ABLIM3, ACAA1, ACAA2, ACACA, ACACB, ACAD10, ACAD11, ACAD8, ACAD9, ACADL, ACADM, ACADS, ACADSB, ACADVL, ACAT1, ACAT2, ACBD3, ACBD6, ACBD7, ACCS, ACE, ACE2, ACLY, ACO1, ACO2, ACOD1, ACOT1, ACOT11, ACOT12, ACOT13, ACOT2, ACOT7, ACOT9, ACP6, ACSBG2, ACSF2, ACSF3, ACSL1, ACSL3, ACSL4, ACSL5, ACSL6, ACSM1, ACSM2A, ACSM2B, ACSM3, ACSM4, ACSM5, ACSM6, ACSS1, ACSS2, ACSS3, ACTR10, ADAM28, ADAP2, ADCK1, ADCK2, ADCK5, ADCY10, ADH5, ADHFE1, ADORA2A, ADPRS, ADSS2, AFG1L, AFG2A, AFG3L2, AGBL4, AGK, AGMAT, AGPAT4, AGPAT5, AGPS, AGTPBP1, AGTR1, AGTR2, AGXT, AGXT2, AHCYL1, AIFM1, AIFM2, AIFM3, AIM2, AIP, AK2, AK3, AK4, AK9, AKAP1, AKAP10, AKAP8, AKR1B10, AKR1B15, AKR7A2, AKT1, AKT2, AKT3, ALAS1, ALAS2, ALB, ALDH18A1, ALDH1B1, ALDH1L1, ALDH1L2, ALDH2, ALDH3A2, ALDH4A1, ALDH5A1, ALDH6A1, ALDH7A1, ALDH9A1, ALKBH1, ALKBH3, ALKBH7, ALOX12, AMACR, AMBRA1, AMMECR1, AMT, ANGEL2, ANK2, ANKRD37, ANTKMT, ANXA1, ANXA6, AP3B1, APEX1, APEX2, APH1A, APOO, APOOL, AQP8, ARAF, ARF5, ARG1, ARG2, ARGLU1, ARID4B, ARIH2, ARL2, ARL2BP, ARL6IP5, ARMC1, ARMC10, ARMCX1, ARMCX2, ARMCX3, ARMCX6, ARMS2, ARRB2, ARSB, ASAH2, ASB9, ASPNAT, ASS1, ATAD1, ATAD3A, ATAD3B, ATAD3C, ATCAY, ATF2, ATG12, ATG13, ATG14, ATG2A, ATG2B, ATG3, ATG4D, ATG5, ATG7, ATG9A, ATG9B, ATP13A2, ATP23, ATP2A1, ATP5F1A, ATP5F1B, ATP5F1C, ATP5F1D, ATP5F1E, ATP5IF1, ATP5MC1, ATP5MC2, ATP5MC3, ATP5ME, ATP5MF, ATP5MF-PTCD1, ATP5MG, ATP5MGL, ATP5MJ, ATP5MK, ATP5PB, ATP5PD, ATP5PF, ATP5PO, ATP7A, ATP7B, ATPAF1, ATPAF2, ATPSCKMT, ATXN3, AUH, AURKAIP1, AVP, AZIN2, BAD, BAG3, BAG4, BAG5, BAK1, BAP1, BAX, BBC3, BBOX1, BCAP31, BCAT1, BCAT2, BCKDHA, BCKDHB, BCKDK, BCL2, BCL2A1, BCL2L1, BCL2L10, BCL2L11, BCL2L13, BCL2L2, BCLAF3, BCO2, BCS1L, BDH1, BDNF, BECN1, BHLHA15, BID, BIK, BLID, BLOC1S1, BLOC1S2, BMF, BNIP1, BNIP3, BNIP3L, BOK, BOLA1, BOLA3, BPHL, BRAT1, BRD8, BRI3BP, BRINP3, BSG, BTD, C10orf67, C10orf88, C11orf65, C14orf119, C15orf61, C15orf62, C19orf12, C1QBP, C2orf69, C5orf63, C6orf136, C8orf82, C9orf72, CA5A, CA5B, CABS1, CALM1, CALM3, CAMK2A, CAMK4, CAMKK2, CAMKMT, CAPN1, CAPN10, CAPN2, CAPRIN2, CARD19, CARM1, CARS2, CASP1, CASP14, CASP2, CASP3, CASP4, CASP7, CASP8, CASP8AP2, CASP9, CASQ1, CAT, CAV2, CAV3, CAVIN1, CBR3, CBR4, CCAR2, CCDC127, CCDC51, CCDC90B, CCK, CCL27, CCM2, CCN6, CCNB1, CCR7, CDC25C, CDC37, CDK1, CDK5, CDK5RAP1, CDS2, CEBPA, CEBPZOS, CEND1, CEP89, CERT1, CFAP410, CFAP91, CGAS, CHCHD1, CHCHD10, CHCHD2, CHCHD3, CHCHD4, CHCHD5, CHCHD6, CHCHD7, CHD9, CHDH, CHKB, CHPF, CHPT1, CIAPIN1, CIBAR1, CIDEA, CIDEB, CISD1, CISD2, CISD3, CKMT1A, CKMT1B, CKMT2, CLIC1, CLIC4, CLN8, CLPB, CLPP, CLPX, CLU, CLUH, CLYBL, CMC1, CMC2, CMC4, CMPK2, CNP, CNR1, COA1, COA3, COA4, COA5, COA6, COA7, COA8, COASY, COL7A1, COMT, COMTD1, COQ10A, COQ10B, COQ2, COQ3, COQ4, COQ5, COQ6, COQ7, COQ8A, COQ8B, COQ9, COX10, COX11, COX14, COX15, COX16, COX17, COX18, COX19, COX20, COX4I1, COX4I2, COX5A, COX5B, COX6A1, COX6A2, COX6B1, COX6B2, COX6C, COX7A1, COX7A2, COX7A2L, COX7B, COX7B2, COX7C, COX8A, COX8C, COXFA4, COXFA4L2, COXFA4L3, CPNE3, CPOX, CPS1, CPT1A, CPT1B, CPT1C, CPT2, CRAT, CREB1, CREB3L4, CREBBP, CREBZF, CRLS1, CROT, CRTC1, CRTC2, CRTC3, CRY1, CRYAB, CRYZ, CS, CSKMT, CSNK2A2, CTNS, CTSK, CTSL, CTTN, CWC15, CXADR, CYB5A, CYB5B, CYB5R1, CYB5R3, CYBA, CYBB, CYC1, CYCS, CYP11A1, CYP11B1, CYP11B2, CYP1A1, CYP1B1, CYP24A1, CYP27A1, CYP27B1, CYP27C1, CYP2D6, CYP2D7, CYP2E1, CYP2U1, CYRIB, D2HGDH, DAO, DAOA, DAP3, DARS2, DBI, DBT, DCAF8, DCAKD, DCK, DCN, DCPS, DCTPP1, DCXR, DDAH2, DDHD1, DDHD2, DDIT3, DDIT4, DDX1, DDX21, DDX28, DDX6, DECR1, DEGS1, DELE1, DEPP1, DGAT2, DGLUCY, DGUOK, DHFR, DHFR2, DHODH, DHRS1, DHRS13, DHRS2, DHRS4, DHRS7B, DHTKD1, DHX30, DHX32, DHX36, DIABLO, DIMT1, DIP2A, DISC1, DLAT, DLD, DLGAP5, DLST, DMAC1, DMAC2, DMAC2L, DMGDH, DMPK, DNA2, DNAJA1, DNAJA3, DNAJC11, DNAJC15, DNAJC19, DNAJC28, DNAJC30, DNAJC4, DNAJC5, DND1, DNLZ, DNM1, DNM1L, DNM2, DNM3, DNMT1, DOK7, DTYMK, DUS2, DUSP18, DUSP21, DUT, DYNLL1, DYNLT1, E2F1, EARS2, ECH1, ECHDC1, ECHDC2, ECHDC3, ECHS1, ECI1, ECI2, ECSIT, EFHD1, EHHADH, ELAC2, ELAVL1, ELK1, ELK3, ENDOG, ENOSF1, ENY2, EP300, EPAS1, EPHA4, EPHX2, ERAL1, ERBB4, ERCC6L2, ERN1, ESR2, ESRRA, ETFA, ETFB, ETFBKMT, ETFDH, ETFRF1, ETHE1, ETNPPL, EXD2, EXOG, EYA2, FABP1, FADS1, FAHD1, FAHD2A, FAM110B, FAM124B, FAM162A, FAM185A, FANCG, FARS2, FASN, FASTK, FASTKD1, FASTKD2, FASTKD3, FASTKD4, FASTKD5, FATE1, FBXL4, FBXO7, FBXW7, FDPS, FDX1, FDX2, FDXR, FECH, FEN1, FEZ1, FGR, FH, FHIT, FIBP, FIS1, FKBP10, FKBP4, FKBP8, FLAD1, FLCN, FLVCR1, FMC1, FNIP1, FOXK2, FOXO1, FOXO3, FOXRED1, FPGS, FTH1, FTMT, FUNDC1, FUNDC2, FUS, FXN, FYN, FZD5, FZD9, G0S2, G6PD, GABARAP, GABARAPL1, GABARAPL2, GABPA, GABPB1, GADD45GIP1, GARS1, GATB, GATC, GATD3, GATM, GBA1, GCAT, GCDH, GCK, GCKR, GCLM, GCSH, GDAP1, GFER, GFM1, GFM2, GGCT, GHITM, GIMAP8, GIT1, GJA1, GK, GK2, GK5, GLDC, GLOD4, GLRX2, GLRX5, GLS, GLS2, GLUD1, GLUD2, GLUL, GLYAT, GLYATL1, GLYATL1B, GLYATL2, GLYATL3, GLYCTK, GNE, GNPAT, GNRH1, GOLPH3, GOT1, GOT2, GPAA1, GPAM, GPAT2, GPD2, GPER1, GPN1, GPS2, GPT2, GPX1, GPX4, GRAMD4, GRHPR, GRPEL1, GRPEL2, GRSF1, GSK3A, GSK3B, GSR, GSTK1, GSTP1, GSTZ1, GTF3C4, GTPBP10, GTPBP3, GTPBP6, GTPBP8, GUF1, GUK1, GYG1, GZMB, H6PD, HADH, HADHA, HADHB, HAGH, HAO2, HAP1, HARS1, HARS2, HAUS3, HAX1, HCCS, HCFC1, HCLS1, HDAC3, HDAC6, HDHD3, HDHD5, HEATR1, HEBP1, HEBP2, HELZ2, HEMK1, HGF, HIBADH, HIBCH, HIF1A, HIF3A, HIGD1A, HIGD1B, HIGD1C, HIGD2A, HIGD2B, HINT1, HINT2, HINT3, HIP1R, HIVEP1, HJURP, HK1, HK2, HK3, HKDC1, HLCS, HMGA1, HMGCL, HMGCS2, HMGN5, HOGA1, HPDL, HPS4, HRK, HS1BP3, HSCB, HSD17B10, HSD17B12, HSD17B4, HSD17B8, HSD3B1, HSD3B2, HSDL1, HSDL2, HSP90AA1, HSP90AB1, HSPA13, HSPA1A, HSPA1B, HSPA1L, HSPA4, HSPA5, HSPA9, HSPD1, HSPE1, HTATIP2, HTD2, HTRA2, HTT, HUWE1, HYKK, IAPP, IARS2, IBA57, IDE, IDH1, IDH2, IDH3A, IDH3B, IDH3G, IDI1, IFI27, IFI27L1, IFI27L2, IFI6, IFIH1, IFIT2, IFIT3, IGF1, IKBKE, IL1B, IL6, ILF3, IMMP1L, IMMP2L, IMMT, INF2, IQCN, IREB2, IRF3, IRF7, IRGM, ISCA1, ISCA2, ISCU, ISOC2, IVD, JARID2, JTB, JUN, KANK2, KARS1, KAT2A, KCNJ11, KCNJ8, KDR, KGD4, KIF1B, KIFBP, KLC2, KLK6, KMO, KRAS, KYAT1, KYAT3, KYNU, L2HGDH, LACTB, LACTB2, LAP3, LARS2, LDHAL6B, LDHB, LDHD, LEPROT, LETM1, LETM2, LETMD1, LGALS3, LIAS, LIG1, LIG3, LIPF, LIPT1, LIPT2, LMAN1, LONP1, LPIN1, LRPPRC, LRRC10, LRRC59, LRRK1, LRRK2, LTAP1, LYN, LYPLA1, LYPLAL1, LYRM1, LYRM2, LYRM4, LYRM7, LYRM9, MACC1, MACROD1, MAFF, MAIP1, MALSU1, MAN2A1, MAOA, MAOB, MAP1B, MAP1LC3A, MAP1LC3B, MAP1LC3B2, MAP1LC3C, MAP1S, MAP2K1, MAP2K2, MAPK1, MAPK10, MAPK11, MAPK12, MAPK14, MAPK3, MAPK8, MAPK8IP1, MAPK9, MAPT, MARCHF5, MARK1, MARK2, MARS2, MAVS, MCAT, MCCC1, MCCC2, MCCD1, MCEE, MCL1, MCRIP2, MCU, MCUB, MCUR1, MDH1, MDH2, ME1, ME2, ME3, MECR, MED1, MEF2A, MEF2C, MEF2D, METAP1D, METTL15, METTL17, METTL4, METTL5, METTL8, MFF, MFN1, MFN2, MGARP, MGME1, MGST1, MGST3, MICALL2, MICOS10, MICOS13, MICU1, MICU2, MICU3, MID1IP1, MIEF1, MIEF2, MIGA1, MIGA2, MIMS1, MIMS2, MIPEP, MISO1, MIX23, MLLT11, MLXIP, MLYCD, MMAA, MMAB, MMADHC, MMP1, MMP2, MMP9, MMUT, MOAP1, MOBP, MOCS1, MPC1, MPC1L, MPC2, MPG, MPST, MPV17, MPV17L, MPV17L2, MRM1, MRM2, MRM3, MRPL1, MRPL10, MRPL11, MRPL12, MRPL13, MRPL14, MRPL15, MRPL16, MRPL17, MRPL18, MRPL19, MRPL2, MRPL20, MRPL21, MRPL22, MRPL23, MRPL24, MRPL27, MRPL28, MRPL3, MRPL30, MRPL32, MRPL33, MRPL34, MRPL35, MRPL36, MRPL37, MRPL38, MRPL39, MRPL4, MRPL40, MRPL41, MRPL42, MRPL43, MRPL44, MRPL45, MRPL46, MRPL47, MRPL48, MRPL49, MRPL50, MRPL51, MRPL52, MRPL53, MRPL54, MRPL55, MRPL57, MRPL58, MRPL9, MRPS10, MRPS11, MRPS12, MRPS14, MRPS15, MRPS16, MRPS17, MRPS18A, MRPS18B, MRPS18C, MRPS2, MRPS21, MRPS22, MRPS23, MRPS24, MRPS25, MRPS26, MRPS27, MRPS28, MRPS30, MRPS31, MRPS33, MRPS34, MRPS35, MRPS5, MRPS6, MRPS7, MRPS9, MRRF, MRS2, MSRA, MSRB2, MSRB3, MSTO1, MT-ATP6, MT-ATP8, MT-CO1, MT-CO2, MT-CO3, MT-CYB, MT-ND1, MT-ND2, MT-ND3, MT-ND4, MT-ND4L, MT-ND5, MT-ND6, MTARC1, MTARC2, MTCH1, MTCH2, MTERF1, MTERF2, MTERF3, MTERF4, MTFMT, MTFP1, MTFR1, MTFR1L, MTFR2, MTG1, MTG2, MTHFD1, MTHFD1L, MTHFD2, MTHFD2L, MTHFS, MTIF2, MTIF3, MTLN, MTM1, MTO1, MTOR, MTPAP, MTRES1, MTRF1, MTRF1L, MTRFR, MTUS1, MTX1, MTX2, MTX3, MUL1, MUTYH, MX1, MX2, MXD1, MYCBP, MYEF2, MYG1, MYH14, MYH7, MYL10, MYO19, MYOC, MYOM2, NACC2, NADK2, NAGS, NAIF1, NAMPT, NAPG, NARS2, NAXD, NAXE, NBR1, NCBP1, NCOA1, NCOA2, NCOA6, NCOR1, NCSTN, NDFIP2, NDRG4, NDUFA1, NDUFA10, NDUFA11, NDUFA12, NDUFA13, NDUFA2, NDUFA3, NDUFA5, NDUFA6, NDUFA7, NDUFA8, NDUFA9, NDUFAB1, NDUFAF1, NDUFAF2, NDUFAF3, NDUFAF4, NDUFAF5, NDUFAF6, NDUFAF7, NDUFAF8, NDUFB1, NDUFB10, NDUFB11, NDUFB2, NDUFB3, NDUFB4, NDUFB5, NDUFB6, NDUFB7, NDUFB8, NDUFB9, NDUFC1, NDUFC2, NDUFC2-KCTD14, NDUFS1, NDUFS2, NDUFS3, NDUFS4, NDUFS5, NDUFS6, NDUFS7, NDUFS8, NDUFV1, NDUFV2, NDUFV3, NEB, NECTIN2, NEFL, NENF, NEU4, NFKB1, NFKB2, NFS1, NFU1, NGB, NGDN, NGRN, NIF3L1, NIPSNAP1, NIPSNAP2, NIPSNAP3A, NIPSNAP3B, NIT1, NIT2, NLN, NLRP5, NLRX1, NME1, NME2, NME3, NME4, NME6, NMNAT2, NMNAT3, NMT1, NNT, NOA1, NOC3L, NOCT, NOD2, NOL3, NOL6, NOL7, NOS1, NOS1AP, NOS3, NOX1, NOX4, NPEPPS, NR1D1, NR3C1, NR4A1, NRDC, NRF1, NRGN, NRP1, NSUN2, NSUN3, NSUN4, NT5DC2, NT5DC3, NT5M, NTHL1, NTSR1, NUBPL, NUDT1, NUDT13, NUDT19, NUDT2, NUDT5, NUDT6, NUDT8, NUDT9, OAS1, OAT, OCIAD1, OCIAD2, OGDH, OGDHL, OGG1, OGT, OLFM4, OMA1, OPA1, OPA3, OPRD1, OPTN, OSBPL1A, OSGEPL1, OTC, OXA1L, OXCT1, OXCT2, OXLD1, OXNAD1, OXR1, OXSM, P2RY1, P2RY12, P4HA1, PABPC5, PACS2, PAGE4, PAICS, PAK5, PAM16, PANK2, PARG, PARK7, PARL, PARP1, PARP9, PARS2, PC, PCBD2, PCCA, PCCB, PCF11, PCK1, PCK2, PCTP, PDCD5, PDE12, PDE2A, PDF, PDHA1, PDHA2, PDHB, PDHX, PDK1, PDK2, PDK3, PDK4, PDP1, PDP2, PDPN, PDPR, PDSS1, PDSS2, PDZD8, PECR, PEMT, PERM1, PERP, PET100, PET117, PEX11B, PEX5, PFDN2, PFDN4, PGAM5, PGR, PGRMC1, PGS1, PHB1, PHB2, PHYH, PHYKPL, PI4K2A, PI4KB, PICK1, PID1, PIF1, PIGBOS1, PIN1, PIN4, PINK1, PINX1, PIP5KL1, PISD, PITRM1, PKM, PLA2G2A, PLA2G4A, PLA2G4B, PLA2G4C, PLA2G4F, PLA2G6, PLAUR, PLD6, PLEKHN1, PLGRKT, PLIN5, PLN, PLPBP, PLSCR3, PM20D1, PMAIP1, PMPCA, PMPCB, PNKD, PNKP, PNPLA4, PNPLA8, PNPO, PNPT1, POLB, POLDIP2, POLG, POLG2, POLQ, POLR1G, POLRMT, POU5F1, POU5F1B, PPA2, PPARA, PPARGC1A, PPARGC1B, PPIF, PPM1B, PPM1E, PPM1K, PPOX, PPP1CC, PPP1R13B, PPP1R15A, PPP2CA, PPP2CB, PPP2R1A, PPP2R2B, PPP2R3C, PPP3CA, PPP3CC, PPP3R1, PPP6C, PPRC1, PPTC7, PRDX2, PRDX3, PRDX4, PRDX5, PRDX6, PRELID1, PRELID2, PRELID3A, PRELID3B, PREPL, PRIMPOL, PRKAA1, PRKAA2, PRKAB1, PRKAB2, PRKACA, PRKAG1, PRKAG2, PRKAG3, PRKCA, PRKCD, PRKCE, PRKN, PRMT6, PRODH, PRODH2, PRORP, PRSS35, PRXL2A, PSEN1, PSEN2, PSMB4, PSMD10, PTCD1, PTCD2, PTCD3, PTEN, PTGES2, PTGR3, PTPMT1, PTPN1, PTPN11, PTRH1, PTRH2, PTS, PUS1, PUS10, PUSL1, PXMP2, PXMP4, PYCARD, PYCR1, PYCR2, PYROXD2, PYURF, QARS1, QDPR, QRSL1, QTRT1, QTRT2, RAB11FIP3, RAB11FIP5, RAB24, RAB29, RAB32, RAB38, RAB3A, RAB40AL, RAB5IF, RAC2, RACK1, RAD51, RAD51C, RAF1, RANBP2, RAP1GDS1, RARS2, RB1, RB1CC1, RBFA, RCC1L, RDH13, RDH14, RECQL4, REEP1, RELA, REXO2, RFK, RGS2, RHBDD1, RHOT1, RHOT2, RHOU, RIDA, RIGI, RIPK1, RMDN1, RMDN2, RMDN3, RMND1, RNASEH1, RNASEL, RNASET2, RNF122, RNF144B, RNF185, RNF186, RNF31, RNF41, RNF5, ROMO1, RPIA, RPS27A, RPS3, RPS6KA6, RPS6KB1, RPUSD3, RPUSD4, RRM2B, RSAD1, RSAD2, RTL10, RTN4IP1, RUMY1, RXRA, S1PR4, SACS, SAE1, SAMM50, SARDH, SARM1, SARS2, SCCPDH, SCO1, SCO2, SCP2, SDHA, SDHAF1, SDHAF2, SDHAF3, SDHAF4, SDHB, SDHC, SDHD, SDR39U1, SDS, SDSL, SECISBP2, SELENOO, SEPTIN4, SERAC1, SERHL2, SESN2, SETD9, SFN, SFXN1, SFXN2, SFXN3, SFXN4, SFXN5, SGK1, SH3BP5, SH3GLB1, SHARPIN, SHC1, SHMT2, SIAH3, SIRT1, SIRT2, SIRT3, SIRT4, SIRT5, SIRT7, SLC11A2, SLC19A3, SLC22A4, SLC22A5, SLC25A1, SLC25A10, SLC25A11, SLC25A12, SLC25A13, SLC25A14, SLC25A15, SLC25A16, SLC25A18, SLC25A19, SLC25A2, SLC25A20, SLC25A21, SLC25A22, SLC25A23, SLC25A24, SLC25A25, SLC25A26, SLC25A27, SLC25A28, SLC25A29, SLC25A3, SLC25A30, SLC25A31, SLC25A32, SLC25A33, SLC25A34, SLC25A35, SLC25A36, SLC25A37, SLC25A38, SLC25A39, SLC25A4, SLC25A40, SLC25A41, SLC25A42, SLC25A43, SLC25A44, SLC25A45, SLC25A46, SLC25A47, SLC25A48, SLC25A5, SLC25A51, SLC25A52, SLC25A53, SLC25A6, SLC27A1, SLC27A3, SLC2A1, SLC2A4, SLC30A9, SLC34A1, SLC35F6, SLC39A8, SLC3A1, SLC44A1, SLC44A2, SLC4A5, SLC8A1, SLC8A3, SLC8B1, SLC9A1, SLC9B2, SLIRP, SLIT3, SMARCD3, SMCP, SMDT1, SMIM20, SMIM8, SMURF1, SNAP23, SNAP29, SNCA, SND1, SNN, SNPH, SOD1, SOD2, SORD, SOX10, SOX4, SP1, SP140, SPART, SPAST, SPATA18, SPATA19, SPATA20, SPATA7, SPG7, SPHK2, SPHKAP, SPIRE1, SPNS1, SPR, SPRYD4, SPTLC2, SQOR, SQSTM1, SRC, SREBF1, SREBF2, SRI, SSBP1, STAP1, STAR, STARD13, STARD3, STARD7, STAT2, STING1, STK11, STMP1, STOM, STOML2, STOX1, STPG1, STX17, STXBP1, STYXL1, SUCLA2, SUCLG1, SUCLG2, SUGCT, SUOX, SUPV3L1, SURF1, SYBU, SYNE2, SYNJ2BP, TACO1, TAMM41, TARDBP, TARS2, TAT, TBK1, TBL1X, TBL1XR1, TCAIM, TCHP, TCL1A, TDRD7, TDRKH, TEFM, TERT, TEX10, TFAM, TFAP2C, TFAP4, TFB1M, TFB2M, TFDP1, TFDP2, TFRC, TGM2, TGS1, TH, THEM4, THEM5, THG1L, THNSL1, THOP1, THRSP, TICAM1, TIGAR, TIMCC, TIMM10, TIMM10B, TIMM13, TIMM17A, TIMM17B, TIMM21, TIMM22, TIMM23, TIMM23B, TIMM29, TIMM44, TIMM50, TIMM8A, TIMM8B, TIMM9, TIMMDC1, TK2, TLE6, TLR3, TLR7, TMBIM6, TMEM102, TMEM11, TMEM126A, TMEM126B, TMEM135, TMEM143, TMEM14A, TMEM14B, TMEM14C, TMEM177, TMEM186, TMEM205, TMEM65, TMEM70, TMEM71, TMEM8B, TMLHE, TMPRSS2, TMX2, TNFRSF1A, TNFSF10, TNRC18, TOMM20, TOMM20L, TOMM22, TOMM34, TOMM40, TOMM40L, TOMM5, TOMM6, TOMM7, TOMM70, TOP1MT, TOP3A, TP53, TP53AIP1, TP53BP2, TP63, TP73, TPPP, TRAF3, TRAF3IP3, TRAF6, TRAK1, TRAK2, TRAP1, TREM2, TRIAP1, TRIM14, TRIM31, TRIM39, TRIT1, TRMT1, TRMT10A, TRMT10B, TRMT10C, TRMT2B, TRMT5, TRMT61B, TRMU, TRNT1, TRUB1, TRUB2, TSC2, TSFM, TSPO, TSPOAP1, TST, TSTD1, TTC19, TTN, TUFM, TUSC2, TUSC3, TWNK, TXN2, TXNIP, TXNRD1, TXNRD2, TXNRD3, TYMP, TYMS, UBA1, UBA52, UBB, UBC, UBE2D3, UBE2J2, UBE2L3, UBIAD1, UBL4B, UBL5, UCP1, UCP2, UCP3, ULK1, UNG, UQCC1, UQCC2, UQCC3, UQCC4, UQCC6, UQCR10, UQCR11, UQCRB, UQCRC1, UQCRC2, UQCRFS1, UQCRH, UQCRHL, UQCRQ, URI1, UROS, USP15, USP30, USP36, USP46, USP48, UXT, VAMP1, VARS2, VASN, VAT1, VCP, VDAC1, VDAC2, VDAC3, VHL, VPS11, VPS13A, VPS13C, VPS13D, VPS35, VRK2, VWA8, WARS2, WASF1, WDR26, WDR35, WDR45, WDR45B, WDR81, WDR93, WIPI1, WIPI2, WWOX, XAF1, XPC, XPNPEP3, XRCC3, YARS2, YBEY, YJEFN3, YKT6, YME1L1, YRDC, YWHAB, YWHAE, YWHAG, YWHAH, YWHAQ, YWHAZ, ZBED3, ZBTB6, ZDHHC6, ZDHHC8, ZFYVE1, ZMIZ2, ZNF205, ZNF217

Column: 41598_2025_27002_MOESM8_ESM.xlsx-Supplementary_Table_4-Supplementary_Table_4_Results_of_differential_expression_gene_screening
Genes (464): A1CF, ABCA12, ABCB1, ABCC2, ABCG2, ACOX1, ACSF2, ACSL4, ADAMTS1, ADAMTS9, ADH1C, ADH6, ADIRF, AGMO, AKR1B10, ALDOC, ALPI, ALPL, ANGPTL2, ANKRD22, ANPEP, ANXA1, ANXA5, APOA1, APOBEC3B, APOC3, APOL1, AQP11, AQP8, AQP9, AREG, ARHGAP29, ASPA, ASPHD2, B4GALNT2, BACE2, BEST4, BGN, BIRC3, BMP3, BRINP3, BTNL3, BTNL8, C1R, C1S, C2, C3, C4B, C4BPA, C4BPB, CALCRL, CAPN13, CARD6, CASP5, CATSPERB, CCL18, CCL2, CCL20, CCL4L2, CD274, CD34, CD55, CD93, CDC14A, CDC25B, CDH11, CDH3, CDH5, CDHR1, CDKN2B, CEACAM6, CEMIP, CFB, CFH, CFI, CHAD, CHI3L1, CHN2, CHP2, CLDN1, CLDN8, CNGA1, CNKSR3, CNTFR, CNTN4, COL12A1, COL15A1, COL1A1, COL1A2, COL3A1, COL4A1, COL6A3, CPO, CREB3L3, CSF3R, CTSK, CUBN, CXCL1, CXCL10, CXCL11, CXCL2, CXCL5, CXCL8, CXCL9, CXCR1, CXCR2, CYP2B6, CYP2J2, CYP2S1, CYP3A4, CYP4F12, CYP4F2, CYYR1, DAPP1, DHRS11, DMBT1, DPEP1, DPP4, DRAM1, DUOX2, DUOXA2, DYSF, EDNRA, EFNA1, EGR1, ENG, ENPP1, ENPP3, ENTPD1, ENTPD5, EPC1, EPHX2, ETFDH, F2RL2, FABP2, FADS1, FADS2, FAM151A, FAP, FBN1, FBXO16, FCER1G, FCGR1A, FCGR2A, FCGR2B, FCGR3A, FCRL5, FFAR2, FFAR4, FLT1, FLVCR1, FMO1, FMO4, FMO5, FN1, FOLH1, FOS, FPR1, FPR2, FRMD1, FSTL1, GABRA2, GBA3, GBP4, GBP5, GCNT4, GDPD2, GJA1, GNA15, GPX8, GREM1, GSTA1, GSTA2, GUCA2A, GUCA2B, HCAR2, HCAR3, HEG1, HEPACAM2, HGF, HIF1A, HK2, HLA-DPA1, HLA-DPB1, HLA-DQB1, HMGCS2, HNF4G, HOXA6, HSD17B2, HSD3B1, HSD3B2, ICAM1, IDO1, IER3, IFI16, IFITM1, IFITM2, IFITM3, IGFBP5, IGFBP7, IGSF6, IL13RA2, IL1A, IL1B, IL1R1, IL1RN, IL33, IL6, IL7R, INHBA, INPP5J, IRAK3, ITGA5, ITGAX, KCND3, KCNJ15, KDR, KYNU, LAMA4, LAMC1, LAMP3, LAX1, LCN2, LEAP2, LGALS2, LOXL2, LPCAT1, LRRC19, LUM, LY96, LYZ, MAOA, MAOB, MATN2, MCAM, MCTP1, ME1, MEP1A, MEP1B, MGP, MIER3, MMP1, MMP10, MMP12, MMP2, MMP3, MMP7, MMP9, MNDA, MOGAT2, MS4A10, MS4A8, MSN, MT1A, MT1F, MT1G, MT1H, MT1M, MT1X, MTHFD2, MUC1, MUC4, MUC5B, MXRA5, MYO1A, MYOF, MZB1, NAAA, NAALADL1, NAT8, NCF2, NFKBIZ, NID1, NMUR2, NNMT, NOS2, NR1H4, NR4A2, NTS, NUCB2, OAS2, OLFM4, OSMR, OTC, OTOP2, PADI2, PAQR5, PARP8, PBLD, PCK1, PCSK1, PDK2, PDZK1, PDZK1IP1, PECAM1, PFKFB3, PFN2, PGC, PHLDA1, PHLPP2, PI15, PI3, PIGZ, PIK3R3, PIM2, PITPNC1, PLA2G12B, PLA2G7, PLAU, PLB1, PLEK, PLS3, POSTN, PPARGC1A, PRAP1, PRDM1, PRKG2, PRLR, PROK2, PRRX1, PTGR1, PTGS2, PTPN13, PTPRR, PXDN, RAB31, RAPGEFL1, RBPMS, REG1A, REG1B, REG4, RGS1, RGS5, RHOJ, RHOU, RIPK2, RMDN2, RNF152, RUNDC3B, S100A11, S100A12, S100A8, S100A9, S100P, SAA2, SAMD9L, SCIN, SELE, SELL, SELP, SEMA5A, SERPINA3, SERPINB3, SERPINB4, SERPINB5, SERPINB7, SERPINB9, SERPINE1, SERPING1, SETD7, SGK2, SLAMF7, SLC10A2, SLC10A5, SLC13A1, SLC13A2, SLC16A9, SLC17A4, SLC19A3, SLC1A1, SLC22A5, SLC23A1, SLC23A3, SLC26A2, SLC26A3, SLC2A3, SLC30A10, SLC35G1, SLC36A1, SLC38A4, SLC39A5, SLC3A1, SLC51A, SLC51B, SLC52A3, SLC5A11, SLC5A12, SLC5A9, SLC6A14, SLC6A19, SLC6A4, SLC7A11, SLC7A5, SLC7A9, SLC9A2, SLC9A3, SLCO1B3, SLFN11, SLFN5, SLPI, SOCS3, SOD2, SPARC, SPARCL1, SPINK4, SPP1, SRGN, SRPX2, STAT1, STBD1, STC1, STEAP4, STRIP2, STX11, STXBP1, SUGCT, SULT1A2, SULT2A1, SUSD2, TCN1, TDO2, TDP2, TFF1, TFPI2, TGFBI, TGM2, THY1, TIMP1, TINAG, TM4SF1, TM4SF18, TM6SF2, TMEM236, TMEM252, TMEM37, TMEM63C, TMIGD1, TNC, TNFAIP6, TNIP3, TREH, TREM1, TRHDE, TRIB2, TRIM22, TRIM29, TRPM6, TRPV3, TUBAL3, UBD, UGT1A1, UGT2A3, USP2, VCAN, VIPR1, VNN1, VNN2, VSIG1, VSNL1, VWF, WNT5A, XPNPEP2, ZG16, ZG16B
